Paper: PMC4391864
Gene lists read by software from the paper's tables and supplementary files (Rummagene). Names were converted to human gene symbols, whatever the organism studied; row order is not kept.

Column: pone.0122601.s003.docx-0-SYMBOL
Caption: methylation levels between IMA and GSV tissues was identified for 335 CpG-sites (Fig 6; **S3 Table**)  Differentially methylated CpG-sites between GSV and IMA groups.FDR-adjusted p<0.05 and delta beta ≥0.2 or delta beta ≤-0.2.(DOCX)  Click here for additional data file
Genes (263): LRTM1, UTS2, GSTP1, OPRK1, CDKL1, SHROOM3, HOXB5, CARD11, ZNF683, PGBD3, FYB1, FAM110A, CSDC2, PLP1, SCNN1A, ZEB1, DSG1, PTGIR, TRPV6, SLC7A11, ATP11C, KRTAP1-1, SUN1, TSPAN18, SP2, RIPOR3, WDR72, FRMPD2, THSD4, BPIFB4, AKR1C4, ORM1, RNF207, CCRL2, DAND5, CNTNAP4, IGSF9, GPRC5A, ZP4, SGSH, DKK3, PTEN, ETNK2, CALCRL, ANGPTL3, PGBD5, MFRP, RTL9, MMP27, PAEP, RBP1, HOXB6, MNDA, RUNX1, PON1, HOXB3, SLC39A2, MC4R, SLC43A3, PHLDA1, RGS5, CEP170, P2RX3, PTPRC, GINS2, LIMS3, ADGRD1, CLCA1, SCGB3A2, NKX3-2, KRT4, SLC14A1, DMP1, SYNJ2, CELA2B, ELANE, KIF5B, MS4A2, ABCA8, MARK2, DAB2IP, GUCY2C, TRAK1, NDUFAF6, FGF11, CAPN3, MAGEA9, GCSAM, DLX5, MASP1, PRND, HNF1A, ARHGDIB, APOL6, MFAP5, IFI35, PLA2G5, OR51E2, EFEMP1, ASGR2, THRB, KRT7, SULT1C2, MYRF, TRIM63, HOXA2, ATP8B1, SLC26A4, IQCF2, MS4A8, CRYBB2, MS4A7, ACRV1, GLRX, AQP1, FOXL1, HHIPL2, HTR3B, LINGO2, HSPB3, C8orf34, CLEC14A, LAT2, PDCD1, CCL3, F13A1, C1GALT1, HOXC11, TMEM204, TMCO5A, GRIP1, DIO1, PNLIPRP1, SELENOP, NTF3, MYO1C, ALPK2, PLEKHA4, VNN2, SNAI1, ZNF536, PRAC1, IFNGR2, HOXC5, CCL1, OR7A5, SLC25A34, PTP4A3, SLC6A13, HTR1D, ZNF438, FNDC7, SYNE3, HNMT, STAC3, HPRT1, PFKFB1, CHFR, F3, GUCY2F, TM4SF1, RFLNA, SRPX2, TCIM, ITIH2, C1orf87, BNC1, CA9, HK3, TOM1L1, GAL3ST1, SLC22A12, CD28, CDH6, MYL1, HOXA5, DAPK1, OLFML2A, LBR, RDH12, TG, NMNAT3, PITX1, PAX9, EMP1, TFF3, GSTA3, GPX5, ELK4, CER1, TCF3, MOB3A, AVIL, ADCY2, P2RX5, FNDC5, PDZK1IP1, ENPP3, NMRK1, LRIT1, KRT23, SERPIND1, ALDH1A3, TNFRSF25, TCP11, PRUNE2, MIA2, SPON2, P2RY2, RGPD5, NFATC2, SOST, HRG, DNAJC5B, HPR, GFAP, ZIC3, NGEF, CMKLR1, CYP17A1, ADGRE3, PIGR, SLC26A7, GP9, HSPG2, CD48, WT1, HOXA11, FCRL5, TMC6, JAG2, JDP2, LDHC, FGF6, SCOC, DCAKD, RXFP4, RSPH6A, C7orf33, SLC25A18, CROT, ANKRD1, ACVR1, VAMP8, NDST4, PPL, INSL4, EGLN1, SULF1, COL16A1, IL9, LRRTM3, MSX1, CNTFR, PDCD1LG2, ACTRT2, CLDN15, DYNLT5, LIMS1, PARVG, ZC3H7A, FRK, ALX4

Column: pone.0122601.s001.docx-0-SYMBOL
Caption: IMA tissues revealed 358 CpG-sites exhibited a methylation level difference as little as 0.2 (**S1 Table**)  Differentially methylated CpG-sites between CAP and IMA groups.FDR-adjusted p<0.05 and delta beta ≥0.2 or delta beta ≤-0.2.(DOCX)  Click here for additional data file
Genes (302): HOXC5, KRT4, CD3D, CCR3, DLG2, KRT86, PLA2G3, TNP1, LMTK1, THSD4, JDP2, HTR3B, FRMPD2, KCNMB3, JPH4, MRGPRX2, MPIG6B, CHST6, DMD, MAB21L2, CRMP1, FOXP2, HNF4A, MYBPC1, HOXB5, MS4A3, SLC22A12, EDNRB, VTCN1, KRT23, SH2D2A, IL11RA, HOXA3, RBP1, PDLIM4, RASAL1, FGFR1, SPRR2D, AR, PNMA6A, ACOT2, SERPIND1, AVIL, CCDC60, GCNT2, FRK, MMP12, CCL2, UBASH3A, UTS2, HOXD3, WFDC1, SLMAP, AIM2, TMCO5A, PNLIP, EDARADD, KCNC1, ALX4, AMT, F13A1, SCOC, CD163, CNTN6, LCE3A, CHRNA3, HOXA7, BATF, PAX9, RAB25, ALOX12, TGFB1I1, CA9, WT1, ACTG2, SLC6A6, MAB21L3, ASB4, ARHGDIB, DYNLT5, GRIP1, TGM3, TNFSF8, RNH1, SLC26A4, TEX101, TFPT, TBC1D1, CCNDBP1, CFP, SPMIP5, LRTM1, TEAD1, TAS2R9, CAMK2A, IKZF1, PLEKHG5, CNR2, TSPEAR, RIMS3, KRT7, RUNX1, ABCC1, TASL, CD53, MYH4, TRIM69, BDKRB1, C11orf52, GPR62, CHRNA10, NPR2, TFR2, SLC25A11, GLRX, STAC3, CXCL5, RDH5, CFAP263, CIDEC, NFKBIE, SEC31B, MLC1, PRUNE2, MYL1, TMEM71, USH2A, ZNF710, C1orf52, C5AR2, KLK10, FSHR, HOXB6, KISS1, CYP2C18, TMEM116, TMEM88, TBX22, OVGP1, SYK, CORT, ABCB11, CRIPTO, CHRNA6, P2RY10, SP140, SH2D4B, FASLG, PKD2, CLDN15, DIPK2B, OLFML3, BEND7, PI15, IL5RA, TLR4, OR1E2, MEST, CHI3L2, SGCZ, CST7, PGRMC1, CLEC14A, ALKBH1, P2RX3, SACK1A, CDH10, LEP, SLC6A13, FSD1, CSTA, CLDN6, RHAG, FAM91A1, SLC26A7, IRAG2, PLEKHA4, CALD1, ELSPBP1, CTSK, ACKR1, SPACA3, C1QTNF7, PPP1R17, GABRA6, SERPINB7, AP2S1, IGSF9, SERPINB4, HCRTR2, PSMB8, GMFG, MAGEA9, TTN, MFAP2, ZNF683, SPP1, HSD17B2, C1QTNF3, PRPH, GDF5, CCL28, CD37, MMRN2, PRSS8, IFI35, TCF3, SLC67A1, HOXD4, MS4A4A, TCF21, F2RL3, OLFML2A, GPR25, ANGPTL3, ST6GALNAC1, GAS2, GATA4, LGI1, GCKR, FGF7, F3, DEFB1, HK1, SLC22A14, RGSL1, CD28, ASPA, NAT8, FIP1L1, KCNJ14, EVI2A, PDCD1, PSMD5, GSTA3, CDCP2, CELA2B, OTC, SLAMF1, MS4A2, DCT, H3C6, FFAR2, EVI2B, NGEF, TNS1, KRT24, RNASE3, MNDA, GABRR2, CSRNP1, ANGPTL1, TRAF1, SEMA6B, APOM, HRH2, GPR143, TCF15, RGN, UCN2, S100A8, IGFALS, OLFML1, MSR1, HSPB3, ITGAX, ANXA13, ABCA4, FNDC7, ZNF217, DMRT3, PNLIPRP1, SSC4D, APOL6, PAEP, SCEL, FABP1, HAPLN1, MAP3K14, PHYHD1, ABCB4, ADORA3, DNAJC5B, C1GALT1, NOX1, CST4, FAM78A, KLK1, IFI16, S100A10, ABCG1, ARHGAP9, MMP20, DHX38, CER1, SLPI, SLC17A4, SLC35B3, SPTBN1, SFTPB, CHFR, CHM

Column: pone.0122601.s002.docx-0-biological_process_inflammatory_response_GO_0006954_C_442_O_17_E_4_38_R_3_88_rawP_1_58e-06_adjP_0_0016_2
Caption: the genes involved in regulation of inflammation and immune processes, as well as development (**S2 Table**)  WebGestalt-generated significant ontologies for hypomethylated CpG-sites in CAP.The results for each enriched GO category (biological process) are listed in the table. C—number of reference genes in the category; O—number of genes in the gene set and also in the category, E—expected number in the category, R—Ratio of enrichment, rawP—p value from hypergeometric test, and adjP—p value adjusted by the multiple test adjustment.(DOCX)  Click here for additional data file
Genes (45): VTCN1, DEFB1, MFAP2, CD37, S100A8, SPACA3, AIM2, HOXA3, CD163, RNASE3, HOXC5, SERPINB4, CD28, HOXD3, HOXD4, HOXB5, ADORA3, CST7, TLR4, SPP1, NOX1, CCL2, SP140, ALX4, PSMB8, CCR3, UBASH3A, IFI16, TTN, TCF21, RUNX1, CNR2, TNFSF8, ACKR1, PDCD1, HOXB6, FASLG, SYK, ITGAX, IFI35, HOXA7, IL5RA, CD3D, CFP, ARHGDIB

Column: pone.0122601.s004.docx-0-biological_process_regulation_of_multicellular_organismal_development_GO_2000026_C_1005_O_33_E_12_35_R_2_67_rawP_1_26e-07_adjP_0_0002_1
Caption: genes harboring these CpG-sites revealed the enrichment for biological processes associated with the development (**S4 Table**)  WebGestalt-generated significant ontologies for hypermethylated CpG-sites in GSV.The results for each enriched GO category (biological process) are listed in the table. C—number of reference genes in the category; O—number of genes in the gene set and also in the category, E—expected number in the category, R—Ratio of enrichment, rawP—p value from hypergeometric test, and adjP—p value adjusted by the multiple test adjustment.(DOCX)  Click here for additional data file
Genes (91): B3GNT2, DLX5, ELANE, NTF3, BNC1, GRIP1, ZNF536, ALDH1A3, HOXA5, SNAI1, DAND5, HOXA2, SLC6A13, ZIC3, GFAP, IGSF9, SELENOP, ANGPTL3, KRT4, HOXA11, CCL3, DKK3, GAL3ST1, PTGIR, ADCY2, MSX1, PTPRC, SLC26A7, RBP1, TCF3, PDCD1, TMEM204, RETREG1, UTS2, NGEF, CNTFR, HTR3B, SOST, EGLN1, FRK, FGF6, ALX4, JDP2, HOXB3, THRB, CALCRL, GP9, OR51E2, ZEB1, ASGR2, SRGN, PPL, OPRK1, CMKLR1, PTEN, RDH12, FNDC5, LIMS1, PAEP, EFEMP1, CA9, CD48, HNF1A, C1GALT1, TCP11, NFATC2, F3, P2RY2, INSL4, AQP1, ETNK2, CD28, P2RX3, FOXL1, MS4A2, CYP17A1, RUNX1, MARK2, SYNJ2, PNLIPRP1, SULF1, CER1, AVIL, DAB2IP, P2RX5, IL9, MYL1, TFF3, TG, SERPIND1, MC4R
